Paper: PMC7605634
Source: Rummagene, which extracts columns of genes from supplementary tables. Genes are given as human symbols even where the study used another organism, and not in the table's order.

Column: ott-13-11019.nxml--Gene
Caption: were normalized to GAPDH using the 2−ΔΔCt method. The primers used were listed in **Table 1**  Primers Used for RT-PCRTWIST1SNAI1SNAI2ZEB1GAPDH
Genes (5): GAPDH SNAI1 SNAI2 TWIST1 ZEB1
